Paper: PMC6278135
Gene lists read by software from the paper's tables and supplementary files (Rummagene). Names were converted to human gene symbols, whatever the organism studied; row order is not kept.

Column: 40478_2018_630_MOESM5_ESM.xlsx-RNAseq_Tophat-Unnamed_1
Caption: Prep Kit (Illumina, CA, USA). The resultant libraries were subjected to paired-end sequencing of 7**5**  Table S4. RNA sequencing results (XLSX 51 kb)
Genes (69): ABTB2, ADAMTS2, AHNAK, ATG2A, ATXN1, BAD, BARX2, BCORL1, CAB39L, CACNA1I, CCDC152, CCDC7, CDC40, CDPF1, CGNL1, COL9A3, DDB1, DENND2B, EFEMP2, EHD1, EIF4ENIF1, EP300, ESRRA, EXOC2, FARP1, FBXL3, FCHSD2, FOXO1, GAS6, KAT5, KIAA0319, KLC2, LAMA5, LRRC1, LTBP3, MAJIN, MARK2, MBNL2, MCAT, MRPS10, MTA2, MTCH1, NCAM1, NELL1, NEO1, NF2, NUP98, OVOL1, PGM2L1, PLAGL1, PLCB3, QKI, REPS1, RGS17, SIKE1, SLC22A23, SLC29A2, ST3GAL4, SVIL, TBC1D22A, TCFL5, TEX26, TNFRSF19, TRMU, TVP23B, UTRN, VAPB, ZFTA, ZMAT5

Column: 40478_2018_630_MOESM5_ESM.xlsx-RNAseq_Tophat-Unnamed_4
Caption: Prep Kit (Illumina, CA, USA). The resultant libraries were subjected to paired-end sequencing of 7**5**  Table S4. RNA sequencing results (XLSX 51 kb)
Genes (69): ABCC4, ACAT1, ANKRD6, AP1B1, APCDD1L, ARFGAP2, ATG2A, BARX2, BCORL1, CADM1, CAPN1, CATSPERZ, CCDC7, CCDC88B, CDC16, COL9A3, DEPDC5, DHCR7, DRAP1, EEF1AKMT1, EGFLAM, EHD1, EP300, FOSL1, FOXO1, GCOM1, HNRNPK, HTR3A, KAT5, KIAA0319, KLHL32, LGALS12, MACROD1, MAJIN, MARK2, MCF2L, MLIP, MRPL36, MYO18B, N4BP2L2, NAT10, NCOA6, NEDD9, NOL7, NR2F2, PCNX3, PHACTR1, PITPNB, PPME1, PPP2R5B, RELA, RIPOR2, SACK1F, SENP6, SIPA1, SLC22A23, SPATA17, ST3GAL4, STK24, TBC1D7, TOM1, TRMU, TUT1, TVP23C-CDRT4, USP45, VKORC1, WBP2NL, ZFTA, ZNF292

Column: 40478_2018_630_MOESM1_ESM.xlsx-Sheet1-Supplementary_Table_S1_Primer_sequences_and_pyrosequencing_assays
Caption: ExoSAP-IT (Affymetrix USB, Cleveland, OH, USA), Sanger sequencing was performed using a BigDye Terminator v**1**  Table S1. Primer sequences and pyrosequencing assays (XLSX 14 kb)
Genes (11): BCOR, CRIP1, DRD4, EZH2, FGFR1, H3C2, H6PD, IDH1, IDH2, LBX2, TERT
